Source: Rummagene, which extracts columns of genes from supplementary tables. Genes are given as human symbols even where the study used another organism, and not in the table's order.

Genes (9): NR4A3 ERAP2 DES IL2RA AGTR2 RASGRP1 SHC3 SLPI NR4A2
Column: fgene-13-1014264.nxml--Gene_name; Table4.XLSX-Table_S2-Table_S2_Genes_that_are_correlated_with_the_nine_immune-reltaed_genes; Table2.DOCX-0-Gene_name
Caption: the 422 genes with the above DEIRGs, nine prognostic DEIRGs were overlapped (Figure 3A; **Table 2**)  Gene descriptions and univariate Cox regression of nine prognostic immune-related genesSLPISHC3RASGRP1NR4A3NR4A2IL2RAERAP2DESAGTR2

Genes (301): ACSM1 OTP ATP5MJ DUS3L ZNF233 ALX3 CBLN4 FAM193A INSM2 TTC32 VWA5B1 SHC3 SAGE1 ZNF641 CGB1 NUTM2A GPIHBP1 HYKK CHRM1 C8orf58 AGTR2 MLLT11 YARS2 FCER1A CTC1 DHX8 SMPD3 ETV4 TAB1 CT45A1 PSG5 OSBP2 ZNF891 SLC4A3 PFKFB3 ATP5MK R3HDML SLC5A1 AKAIN1 SLC38A12 ADM5 PLCXD3 ACOXL PZP PRKG2 ERAP2 BCL7B DHX34 KIF24 IGFBP1 SLC5A9 AQP3 AK9 PHF8 MAGEA6 RAB25 ADCK5 HTR1A KRTAP4-8 EQTN PCSK2 MYO15A TMCO4 PRICKLE1 RIMBP2 CLPS PAX1 SYCE1 TYW5 PPP1R27 FGF11 ARMC3 KIF17 IQUB ALKBH4 NR4A1 TMC7 KIAA0319 CADPS TRIM42 RASGRP1 PDE1B AIFM2 EEF1AKMT1 CTNNA3 LCTL PHF21B SFRP4 GCK MPZ CEACAM6 CYP2A13 LAMC2 LPAR4 TMPRSS4 KCNJ12 PRPS1 CCDC174 PROSER2 ZNF852 CEACAM21 DHRS3 DEFB129 NDC1 SMIM3 AQP8 RPRM IL17C TSKS ADH7 USP39 AP1S1 RIPPLY3 RPS6KA4 ANXA10 MMP24 FST NES MAP4K2 EFNA3 FAM124A FN3K ADCK1 INIP CACNG1 C1orf216 PROSER3 CHRFAM7A IMPDH2 EOMES TENT5D RNF112 FANCG ASIC5 SCG2 CFAP57 IL36RN ABCC9 DES GRM2 CLSPN TNFRSF25 SHOC1 DOCK3 ZNF510 DEFB105A XKRX PAGE5 PCDH17 ZNF501 USP36 GPR87 IL2RA SSMEM1 SAXO1 FANCD2OS C5orf47 RTN4RL2 TP53INP2 ADGRE3 MCM6 ASB17 NXF3 SHARPIN FBXL17 ILRUN RAMP3 KCNIP2 C1orf159 POLR3D DEFB118 CXCR6 MCF2L IZUMO2 MAGEA9 ENO2 TP53I11 TAS1R2 SCGB2A1 CD248 GLIPR1L1 COIL SPACA7 COLQ ANKRD33 RPS27L CHMP1B ZNF835 MDN1 RSPH1 SFTPA1 ARPC4 DYRK2 RIIAD1 GDPD2 TUBB2A TTC9C ZFYVE28 KRT222 ADAMTS12 FAM24A NKAIN1 C20orf202 DNAJB5 CEP57L1 ZMYM3 PIGC CERS1 UBE2A RAB40A NR4A2 DDI1 RPH3A EFCAB3 FGF7 DMRTB1 HOXA1 CD101 PENK BTN3A1 ZNF232 CAPN11 ZNF556 MNT ZNF780B FSCN2 DUSP19 PPP1R1B PMEL THBD ATAD3A MTMR7 NCOR2 LDHA TUBA1A CIMAP1A TFAP2C KLHL32 ADIPOR2 MS4A3 DPP10 FAM217A BTN3A2 HTR2C PLEKHS1 SHANK2 TSSK2 DRICH1 CST9L OR3A3 EIF5A GYPE STAR SULT1B1 NRAP RNF214 BCL2L10 SPSB2 MUSTN1 CELA2A OR10J1 RPRML COX10 ITM2A HSF2BP PBOV1 CYP19A1 PFKFB1 CUX2 SCML4 RPTOR ZIC3 DNAJA3 ZNF385B FAM47A SMIM31 C2orf15 OMP TMEM26 HCN1 CRIPTO KAT2A CRHR1 NR4A3 SFRP2 TBC1D5 COLGALT1 SBSN MUSK PFAS ATF6B ZNF689 SPEF2 SRC DNAAF6 NPAS4 TFF3 DMP1 SH2D5 SLPI CATSPER3
Column: Table4.XLSX-Table_S1-Table_S1_422_prognostic_genes_by_using_univariate_Cox_regression
Caption: Click here for additional data file

Genes (85): DBF4 MTRF1 SMC2 MIS18BP1 PTPN22 IL18 PLEKHB2 VAV3 PRDM1 CDK1 SERPINB1 EPB41L3 CARD8 SLC38A6 PDE8A LXN MCM4 TRAF3IP3 MYO5A LY75 RB1 SLC30A5 CD2AP FZD5 PRKX RIT1 CASP8 SKAP2 GINS1 FADS2 FAIM SAMSN1 TES PIK3CB GALC NUSAP1 HPGD RMI1 LLPH ASPM UBE2D1 CSF2RB CENPU SNX2 MGAT4A CEP55 CCDC88A HEXIM1 NFE2L3 KIF11 ANLN SV2A GGH SEL1L3 DPYD RAD51AP1 ADRA2C KNTC1 NUF2 TMEM131 PPP4R2 HMMR IREB2 RNF138 ST3GAL6 GMNN FSTL3 BIRC3 PIK3CG CENPK DNAJB6 PRC1 RACGAP1 CCNE2 PANK3 CENPE RBBP8 TTK ITGA6 MAD2L1 TOP2A GCLC SERINC5 ECT2 ZWINT
Column: Table4.XLSX-Table_S3-Table_S3_89_apoptosis-related_genes_between_two_clusters
Caption: Click here for additional data file

Genes (88): NFE2L3 ANLN CCDC88A DNAJB6 PIK3CG SNX2 SMC2 PRKX GINS1 CSF2RB ST3GAL6 GMNN KIF11 LXN BIRC3 NUSAP1 RBBP8 MTRF1 CDK1 PTPRC CENPU MAD2L1 SLC30A5 RNF138 CENPK PRC1 KNTC1 CENPE PIK3CB FADS2 IL18 BDP1 SKAP2 MGAT4A IREB2 SLC38A6 GCLC PPP4R2 TES TTK RB1 GGH LY75 DPYD FZD5 FSTL3 VAV3 ZWINT ADAM9 PLEKHB2 CD2AP HPGD RAD51AP1 PDE8A PTPN22 ITGA6 HEXIM1 FAIM GALC SV2A MIS18BP1 ECT2 CASP8 SERPINB1 RACGAP1 CCNE2 PRDM1 TMEM131 TRAF3IP3 EPB41L3 TOP2A UBE2D1 RIT1 HMMR RMI1 SERINC5 NUF2 PANK3 SEL1L3 CARD8 LLPH MYO5A ADRA2C MCM4 DBF4 SAMSN1 ASPM CEP55
Column: Table4.XLSX-Table_S3-Unnamed_5
Caption: Click here for additional data file

Genes (54): NARF ITGA6 CCNE2 PRKX FZD5 BIRC3 FAIM ADAM9 ADRA2C IL18 RMI1 RAD51AP1 TMEM131 RACGAP1 SAMSN1 HMMR PIK3CB CD2AP CASP8 ST3GAL6 MIS18BP1 CENPE TOP2A MCM4 ECT2 GMNN PLEKHB2 CENPK GGH LLPH PDE8A SKAP2 CNNM1 NUSAP1 PRDM1 TRAF3IP3 CARD8 HPGD MAD2L1 SERPINB1 IREB2 CEP55 FADS2 PTPRC RB1 UBE2D1 FSTL3 SERINC5 CSF2RB NUF2 MGAT4A SMC2 TTK BDP1
Column: Table4.XLSX-Table_S3-Unnamed_6
Caption: Click here for additional data file

Paper: PMC9592116
